Gene lists read by software from the paper's tables and supplementary files (Rummagene). Names were converted to human gene symbols, whatever the organism studied; row order is not kept.

Genes (375): ACLY, ACTA2, ACTB, ACTBL2, ACTL6A, ADH5, AHCY, ALDH18A1, ALDOA, ANP32A, ANP32E, ARF3, ARF4, ASB6, ASNS, ATAD3B, ATIC, ATP5F1A, ATP5F1B, ATP5IF1, ATP5PD, ATP5PO, ATPAF1, BANF1, BCAP31, BCLAF1, BTF3, C1QBP, CACYBP, CAD, CALM1, CALR, CAND1, CAPRIN1, CAPZA1, CARHSP1, CBR1, CCT2, CCT3, CCT4, CCT5, CCT6A, CCT7, CCT8, CFL1, CHD4, CHORDC1, CHTOP, CIRBP, CKB, CLTC, COPB1, COPE, CSDE1, CSE1L, CSNK2A1, DARS1, DARS2, DCTN2, DCTPP1, DDB1, DDX39A, DDX3X, DDX5, DHX15, DHX9, DIS3, DNAJA1, DNAJC7, DNAJC8, DOCK7, DPYSL3, DYNC1H1, ECHS1, EDF1, EEF1A1, EEF1B2, EEF1D, EEF1G, EEF2, EIF2S3, EIF3B, EIF3CL, EIF3D, EIF3E, EIF3G, EIF3H, EIF4A1, EIF4A2, EIF4A3, EIF4G1, EIF5A, EIF5B, ELAVL1, ELOC, ENO1, ENO3, EPRS1, ETF1, FASN, FBL, FH, FKBP4, FLNA, FUS, G3BP1, GANAB, GAPDH, GART, GCN1, GDI2, GNL3, GPI, GSTM3, GSTP1, H1-2, H1-4, H2AC11, H2AC21, H2BC11, H2BC12, H3C1, H4C1, HDAC2, HDDC2, HDLBP, HMGA1, HMGB1, HMGN1, HMGN2, HNRNPA1, HNRNPA2B1, HNRNPA3, HNRNPAB, HNRNPC, HNRNPD, HNRNPF, HNRNPH1, HNRNPK, HNRNPL, HNRNPM, HNRNPR, HNRNPU, HSD17B10, HSP90AA1, HSP90AB1, HSP90B1, HSPA1A, HSPA2, HSPA4, HSPA4L, HSPA5, HSPA8, HSPA9, HSPD1, HSPE1, IARS1, IGF2BP1, IGF2BP3, ILF2, ILF3, IPO7, KHDRBS1, KHSRP, KIF15, KPNA2, KPNB1, LBR, LCP1, LDHA, LDHB, LETM1, LMNB1, MAPRE1, MAT2A, MCM7, MDH2, MRPL12, MSN, MTHFD1, MTREX, MYBBP1A, MYH9, MYL6, NACA, NAGS, NASP, NCAPD2, NDUFA10, NME2, NOLC1, NONO, NPM1, NSUN2, NUCKS1, NUCLEOLIN, NUMA1, OLA1, P4HB, PA2G4, PABPC1, PABPC4, PAICS, PARP1, PCBP1, PCBP2, PCNA, PDCD5, PDHB, PDIA3, PDIA4, PEBP1, PES1, PFAS, PFDN6, PFN1, PGAM1, PGK1, PGM1, PHF6, PHGDH, PKM, PNP, POTEF, POTEI, PPA1, PPIA, PPP1CC, PPP2R1A, PRDX1, PRDX2, PRDX3, PRDX5, PRDX6, PRKCSH, PRKDC, PRMT1, PRPF8, PRPS1, PSMB3, PSMC3, PSMD11, PSMD13, PSPC1, PTBP1, PTGES3, PUF60, RAC2, RACK1, RAD23B, RAE1, RAN, RANGAP1, RARS1, RBBP4, RBMX, RCC1, RCC2, RNPS1, RO60, RPL10, RPL10A, RPL12, RPL13A, RPL15, RPL17, RPL18, RPL19, RPL22, RPL23, RPL23A, RPL24, RPL26, RPL27A, RPL28, RPL29, RPL3, RPL30, RPL31, RPL32, RPL35, RPL35A, RPL36, RPL36AL, RPL37, RPL38, RPL3L, RPL4, RPL5, RPL6, RPL7, RPL7A, RPL8, RPL9, RPLP0, RPLP1, RPLP2, RPS10, RPS11, RPS13, RPS16, RPS19, RPS2, RPS20, RPS21, RPS23, RPS24, RPS25, RPS3, RPS3A, RPS4X, RPS6, RPS7, RPS8, RPS9, RPSA, RRBP1, RRM1, RTRAF, SDAD1, SERBP1, SETSIP, SF1, SF3A3, SF3B1, SF3B3, SFPQ, SKIC8, SLC25A5, SND1, SNRPD1, SRP72, SRRM2, SRSF3, SSB, SSRP1, STAU1, STRAP, SYNCRIP, TARDBP, TCOF1, TCP1, TFAM, TIMCC, TKT, TPM3, TPM4, TRIM28, TTLL12, TUBA1B, TUBB, TUBB4B, UBA2, UBA52, UBE2A, UBE2K, UBE2L3, USP39, USP9X, VAMP7, VCP, VIM, VPS35, WARS1, WDR1, XPO1, XRCC5, XRCC6, YBX1, YWHAB, YWHAE, YWHAQ, YWHAZ, ZC3H15, ZC3HAV1
Column: 42004_2024_1162_MOESM5_ESM.xlsx-N-terminal_coverage-gene

Genes (392): ACLY, ACTA2, ACTB, ACTBL2, ACTL6A, ADH5, AHCY, ALDH18A1, ALDOA, ANP32A, ANP32E, APEX1, ARF3, ARF4, ARPC1B, ASB6, ASNS, ATAD3B, ATIC, ATP5F1A, ATP5F1B, ATP5IF1, ATP5PD, ATP5PO, ATPAF1, BANF1, BCAP31, BCLAF1, BTF3, BUB3, C1QBP, CACYBP, CAD, CALM1, CALR, CAND1, CAP1, CAPRIN1, CAPZA1, CAPZB, CARHSP1, CBR1, CCT2, CCT3, CCT4, CCT5, CCT6A, CCT7, CCT8, CFL1, CHD4, CHORDC1, CHTOP, CIRBP, CKB, CLTC, COPB1, COPE, CSDE1, CSE1L, CSNK2A1, DARS2, DCTN2, DCTPP1, DDB1, DDX39A, DDX3X, DDX5, DHX15, DHX9, DIS3, DNAJA1, DNAJC7, DNAJC8, DOCK7, DPYSL3, DYNC1H1, ECHS1, EDF1, EEF1A1, EEF1B2, EEF1D, EEF1G, EEF2, EIF3B, EIF3CL, EIF3D, EIF3E, EIF3G, EIF3H, EIF3L, EIF3M, EIF4A1, EIF4A2, EIF4A3, EIF4G1, EIF5A, EIF5B, ELOC, ENO1, ENO3, EPRS1, ETF1, FAF2, FASN, FASTKD4, FBL, FH, FKBP4, FLNA, FUS, G3BP1, GANAB, GAPDH, GART, GCN1, GDI2, GLRX3, GNL3, GPI, GSTM3, GSTP1, H1-2, H1-4, H2AC11, H2AC21, H2BC11, H2BC12, H3C1, H4C1, HDAC2, HDDC2, HDLBP, HMGA1, HMGB1, HMGN1, HMGN2, HNRNPA1, HNRNPA2B1, HNRNPA3, HNRNPAB, HNRNPC, HNRNPD, HNRNPH1, HNRNPH3, HNRNPK, HNRNPL, HNRNPM, HNRNPR, HNRNPU, HSD17B10, HSP90AA1, HSP90AB1, HSP90B1, HSPA1A, HSPA2, HSPA4, HSPA4L, HSPA5, HSPA8, HSPA9, HSPD1, HSPE1, IARS1, IGF2BP1, IGF2BP3, ILF2, ILF3, IPO7, KHDRBS1, KHSRP, KIF15, KPNA2, KPNB1, LBR, LCP1, LDHA, LDHB, LETM1, LMNA, LMNB1, MAPRE1, MARCKS, MAT2A, MATR3, MCM6, MCM7, MDH2, MRPL12, MSN, MTHFD1, MTREX, MYBBP1A, MYH9, MYL6, NACA, NAGS, NASP, NCAPD2, NDUFA10, NME2, NOLC1, NONO, NOP53, NPM1, NSUN2, NUCKS1, NUCLEOLIN, NUMA1, OLA1, P4HB, PA2G4, PABPC1, PABPC4, PAICS, PARP1, PCBP1, PCBP2, PCNA, PDCD5, PDHB, PDIA3, PDIA4, PEBP1, PES1, PFAS, PFDN6, PFN1, PGAM1, PGD, PGK1, PGK2, PGM1, PHF6, PHGDH, PKM, PNP, POTEF, POTEI, PPA1, PPIA, PPP1CC, PPP2R1A, PRDX1, PRDX2, PRDX3, PRDX5, PRDX6, PRKCSH, PRKDC, PRMT1, PRPF8, PRPS1, PSMB3, PSMC3, PSMD11, PSMD13, PSPC1, PTBP1, PTGES3, PUF60, RAC2, RACK1, RAD23B, RAE1, RAN, RANGAP1, RARS1, RBBP4, RBMX, RCC1, RCC2, RNPS1, RO60, RPL10, RPL10A, RPL11, RPL12, RPL13A, RPL15, RPL17, RPL18, RPL19, RPL22, RPL23, RPL23A, RPL24, RPL26, RPL27A, RPL28, RPL29, RPL3, RPL30, RPL31, RPL32, RPL35, RPL35A, RPL36, RPL36AL, RPL37, RPL38, RPL3L, RPL4, RPL5, RPL6, RPL7, RPL7A, RPL8, RPL9, RPLP0, RPLP1, RPLP2, RPS10, RPS11, RPS13, RPS16, RPS19, RPS2, RPS20, RPS21, RPS23, RPS24, RPS25, RPS27, RPS3, RPS3A, RPS4X, RPS6, RPS7, RPS8, RPS9, RPSA, RRBP1, RRM1, RTRAF, SDAD1, SERBP1, SETSIP, SF1, SF3B1, SF3B3, SFPQ, SKIC8, SLC25A5, SND1, SNRNP200, SNRPD1, SRP72, SRRM2, SRSF3, SSB, SSRP1, STAG2, STAU1, STRAP, SYAP1, SYNCRIP, TARDBP, TCOF1, TCP1, TFAM, TIMCC, TKT, TPM3, TPM4, TRIM28, TTLL12, TUBA1B, TUBB, TUBB4B, UBA2, UBA52, UBE2A, UBE2K, UBE2L3, USP39, USP9X, VAMP7, VCP, VIM, VPS35, WDR1, XPO1, XRCC5, XRCC6, YBX1, YWHAB, YWHAE, YWHAQ, YWHAZ, ZC3H15, ZC3HAV1
Column: 42004_2024_1162_MOESM5_ESM.xlsx-N-terminal_Ratios-Unnamed_1

Genes (1852): AAAS, AARS1, AARS2, ABCC1, ABCE1, ABCF2, ABCF3, ABRACL, ABT1, ACAA1, ACAA2, ACACA, ACAD9, ACAT1, ACAT2, ACBD3, ACIN1, ACLY, ACO2, ACOT8, ACOX1, ACSL3, ACTB, ACTG1, ACTL6A, ACTMAP, ACTN1, ACTN4, ACTR1A, ACTR2, ACTR3, ACTR6, ADAR, ADD1, ADD3, ADH5, ADISSP, ADNP, ADPGK, ADRM1, ADSL, ADSS2, AFG2A, AFG2B, AFG3L2, AGL, AGPS, AHCTF1, AHCY, AHCYL1, AHNAK, AHSG, AIMP2, AK2, AKAP1, AKAP17A, AKAP8, AKAP8L, AKR1B1, AKR7A2, AKT1S1, AKT2, ALDH16A1, ALDH18A1, ALDH5A1, ALDOA, ALG5, ALKBH4, ALKBH5, AMPD2, ANAPC7, ANKFY1, ANKHD1, ANKLE2, ANKMY2, ANKRD17, ANKRD28, ANKRD54, ANLN, ANO6, ANP32A, ANP32B, ANP32E, ANXA11, ANXA2, ANXA7, AP1G1, AP2A1, AP3D1, APEH, APEX1, APIP, APTX, AQR, ARAF, ARAP1, ARCN1, ARF1, ARF4, ARF6, ARFGAP1, ARFGAP3, ARHGDIA, ARHGEF1, ARHGEF12, ARHGEF2, ARID1A, ARID2, ARL6IP4, ARL6IP6, ARMC6, ARMCX3, ARPC1A, ARPC2, ASF1B, ASH2L, ASPSCR1, ATAD1, ATAD2, ATAD3A, ATF7, ATG3, ATG5, ATG9A, ATIC, ATOX1, ATP1A1, ATP2A2, ATP5F1A, ATP5F1E, ATP5MF, ATP5PD, ATP5PO, ATP6V1A, ATP6V1B2, ATP6V1C1, ATP6V1G1, ATXN10, ATXN2L, ATXN7L3B, AUP1, AURKA, BABAM1, BAG2, BAG3, BAG5, BAG6, BCAP29, BCAS2, BCAT2, BCCIP, BCL7C, BCLAF1, BIRC6, BLM, BLMH, BMS1, BOD1L1, BOP1, BPNT1, BPTF, BRAT1, BRD7, BRIX1, BSDC1, BTF3, BUB1, BUB3, BYSL, BZW1, C1QBP, C1orf35, C2CD5, C5orf22, C8orf33, C8orf82, C9orf78, CA8, CACTIN, CACYBP, CAD, CALR, CAMK2D, CAMK2G, CAMLG, CAND1, CAP1, CAPN1, CAPNS1, CAPZA2, CAPZB, CARS1, CASP2, CASP7, CASP8, CASP9, CAST, CAT, CBX1, CBX2, CBX3, CBX5, CBX8, CC2D1A, CCAR1, CCAR2, CCDC25, CCDC97, CCT2, CCT3, CCT4, CCT5, CCT6A, CCT7, CCT8, CCZ1B, CD2AP, CD2BP2, CDC37, CDC42, CDC50A, CDC5L, CDC73, CDK12, CDK13, CDK2AP1, CDK5, CDKAL1, CDKN2AIP, CEBPZ, CELF1, CELF2, CENPH, CENPU, CENPV, CEP131, CEP41, CEP43, CEP44, CEP55, CEP97, CERT1, CFL1, CGGBP1, CHAF1A, CHAMP1, CHCHD3, CHD3, CHD4, CHD8, CHEK2, CHERP, CHLSN, CHMP5, CHORDC1, CHTF18, CHUK, CIAO1, CIAO2B, CIAPIN1, CISD2, CKAP5, CLCN3, CLIC1, CLIC4, CLNS1A, CLP1, CLPB, CLPX, CLSPN, CLTC, CLUH, CMSS1, CMTR1, CNBP, CNN2, CNOT1, CNOT10, CNOT12, CNOT2, CNP, COG5, COLGALT1, COMT, COPA, COPB1, COPG1, COPG2, COPS2, COPS3, COPS4, COPS6, COPS7B, COQ3, CORO1C, CORO7, CPNE1, CPNE3, CPOX, CPPED1, CPSF2, CPSF3, CPSF4, CPSF6, CRBN, CRKL, CRLF3, CRYBG1, CS, CSDE1, CSE1L, CSK, CSNK2A2, CSNK2B, CSRP1, CSTB, CSTF1, CSTF2, CSTF2T, CSTF3, CTBP1, CTCF, CTNNBL1, CTPS1, CTSB, CTSC, CUL3, CUX1, CWC25, CWF19L1, CXorf38, CYC1, CYRIB, DARS1, DAXX, DAZAP1, DBN1, DBNL, DCAF1, DCK, DCP1A, DCP2, DCPS, DCTD, DCTN1, DCTN2, DCTN3, DCTN4, DCTPP1, DDA1, DDI2, DDTL, DDX1, DDX17, DDX18, DDX19A, DDX20, DDX21, DDX23, DDX24, DDX39A, DDX39B, DDX3X, DDX41, DDX42, DDX5, DDX50, DDX51, DDX52, DDX54, DDX56, DECR1, DENR, DFFA, DGCR8, DHFR, DHX15, DHX30, DHX36, DHX37, DHX40, DHX57, DHX8, DHX9, DIAPH1, DIAPH2, DIDO1, DIS3, DIS3L2, DKC1, DLAT, DLD, DLG3, DLGAP5, DNAAF5, DNAJA1, DNAJB1, DNAJB6, DNAJC2, DNAJC7, DNM1L, DNM2, DNMT1, DNTTIP2, DOK1, DPF2, DPP3, DPYSL2, DR1, DRAP1, DRG1, DSN1, DSTN, DUSP3, DUT, DVL2, DYNC1H1, DYNC1LI2, DYNLL1, ECD, ECHS1, ECI2, EDC3, EDC4, EEF1A1, EEF1A2, EEF1B2, EEF1D, EEF1G, EEF2, EEFSEC, EFHD2, EFL1, EFTUD2, EGLN1, EHD1, EIF1, EIF2AK1, EIF2B4, EIF2D, EIF2S2, EIF2S3, EIF3A, EIF3B, EIF3CL, EIF3D, EIF3E, EIF3F, EIF3G, EIF3I, EIF3L, EIF3M, EIF4A1, EIF4E, EIF4EBP1, EIF4EBP2, EIF4G1, EIF4H, EIF5, EIF5A, EIF5B, EIF6, ELAC2, ELAVL1, ELF2, ELOC, ELP4, ENGASE, ENO1, EP400, EPB41L2, EPRS1, EPS15, ERAP1, ERC1, ERCC6L, ERF, ERH, ERO1A, ERP29, ESD, ESF1, ESYT1, ETFB, ETHE1, ETV6, EWSR1, EXOC1, EXOC5, EXOC6, EXOC6B, EXOC8, EXOSC1, EXOSC10, EXOSC3, EXOSC4, EXOSC5, EXOSC6, EXOSC7, EXOSC9, EZH2, EZR, FABP5, FAF1, FAM117B, FAM120A, FAM169A, FANCI, FARSB, FASN, FASTKD4, FBL, FCSK, FDFT1, FDXR, FECH, FEN1, FH, FHL1, FHL3, FHOD1, FIP1L1, FKBP1A, FKBP4, FKBP8, FLAD1, FLII, FLNA, FLNB, FLYWCH2, FMR1, FNBP1, FNBP1L, FNTB, FOXK1, FTO, FTSJ1, FTSJ3, FUBP1, FUBP3, FXR1, FXR2, G3BP1, G6PC3, G6PD, GABPA, GABPB1, GADD45GIP1, GAK, GALE, GALK1, GALK2, GALNT2, GAMT, GANAB, GAPDH, GAPVD1, GAR1, GART, GATAD2A, GATB, GATD1, GBF1, GCDH, GCN1, GDI1, GDI2, GEMIN2, GEMIN4, GEMIN7, GEN1, GFPT1, GGCT, GIGYF2, GINS3, GINS4, GIT1, GLMN, GLO1, GLOD4, GLRX, GLRX3, GLRX5, GLS, GLUD1, GLUL, GLYR1, GMDS, GMEB2, GMIP, GMPPB, GMPR2, GMPS, GNAI2, GNAS, GNB1, GNB2, GNL3, GNL3L, GNPAT, GNPNAT1, GOLGA2, GOLGB1, GOLPH3L, GOPC, GOT1, GOT2, GPATCH11, GPHN, GPI, GPKOW, GPS1, GPSM1, GPX1, GPX4, GRB2, GRPEL1, GRSF1, GRWD1, GSK3A, GSK3B, GSPT1, GSPT2, GSR, GSTK1, GSTO1, GSTP1, GSTZ1, GTF2B, GTF2E2, GTF2F1, GTF2H1, GTF2I, GTF3C1, GTF3C4, GTF3C5, GTPBP1, GTPBP3, GYS1, H3-3A, H3C1, H3C15, HACL2, HADHA, HADHB, HARS1, HAT1, HCCS, HCFC1, HDAC6, HDAC8, HDGF, HDHD3, HDHD5, HEATR3, HECTD1, HELLS, HERC2, HERC4, HERC5, HEXIM1, HGH1, HGS, HINT1, HIRA, HK1, HK2, HLA-A, HLTF, HMCES, HMGB1, HMGCL, HMGCS1, HNRNPA0, HNRNPA1, HNRNPA2B1, HNRNPA3, HNRNPAB, HNRNPD, HNRNPDL, HNRNPF, HNRNPH1, HNRNPH2, HNRNPK, HNRNPL, HNRNPLL, HNRNPM, HNRNPU, HNRNPUL1, HNRNPUL2, HP1BP3, HPRT1, HS1BP3, HSD17B10, HSD17B4, HSDL2, HSP90AA1, HSP90AB1, HSP90B1, HSPA1A, HSPA4, HSPA4L, HSPA8, HSPA9, HSPD1, HSPH1, HTATSF1, HUWE1, IAH1, IARS1, IARS2, IBA57, IDE, IDH1, IDH2, IDH3A, IDH3B, IFIT5, IFT27, IK, ILF2, ILF3, ILK, ILKAP, IMMT, IMPA1, IMPDH1, IMPDH2, INCENP, INF2, ING5, INO80, INTS1, INTS10, INTS14, INTS3, IPO4, IPO5, IPO7, IQGAP1, IQSEC1, IRF2, IRF2BP1, IRF2BP2, IRF2BPL, IRGQ, ITPA, ITPR3, IVNS1ABP, IWS1, JPT2, KANSL1, KATNA1, KBTBD11, KDM3B, KHSRP, KIF11, KIF15, KIF1B, KIF23, KIF2A, KIF2C, KIF3A, KIF4A, KIF5B, KIF7, KIFC1, KIN, KLC1, KLC4, KMT2A, KMT2D, KNOP1, KNSTRN, KPNA1, KPNA2, KPNA6, KPNB1, KTN1, LAGE3, LANCL2, LAP3, LARP1, LARP4, LARP4B, LARS1, LAS1L, LDB2, LDHA, LDHB, LEMD3, LGMN, LIG3, LIMD1, LIN37, LLGL1, LMF2, LMNB1, LMNB2, LNPEP, LNPK, LOC102724594, LONP1, LPCAT1, LPP, LRBA, LRCH4, LRPPRC, LRRC1, LRRC40, LRRC41, LRRC47, LRRC59, LRRFIP1, LRWD1, LSM11, LSM14A, LSM7, LUC7L, LUC7L2, LUC7L3, LYAR, LYRM7, MACF1, MACROD1, MACROH2A1, MAF1, MAGED2, MAP1S, MAP2K1, MAP2K2, MAP2K3, MAP2K4, MAP2K6, MAP2K7, MAP3K4, MAP4, MAP4K4, MAP7D1, MAPK1, MAPRE1, MAPT, MARCKSL1, MARK3, MAT2A, MAT2B, MATR3, MAVS, MBD1, MBD3, MBNL1, MCAT, MCCC2, MCL1, MCM2, MCM3, MCM4, MCM5, MCM6, MCMBP, MCTS1, MDC1, MDH1, MDH2, MDN1, ME2, MEAK7, MED1, MED15, MED17, MED4, MED7, MEPCE, METAP1, METAP2, METTL13, METTL2B, METTL3, MGME1, MGRN1, MID1IP1, MIF, MIF4GD, MIS18A, MKI67, MMAB, MMS19, MOB4, MOCS2, MORF4L2, MPG, MPHOSPH10, MPI, MPP1, MPST, MRI1, MRPL10, MRPL11, MRPL16, MRPL37, MRPL39, MRPL58, MRPS11, MRPS12, MRPS16, MRPS18A, MRPS18C, MRPS27, MSN, MSRB2, MSTO1, MTA2, MTCH1, MTCH2, MTF2, MTFR1L, MTHFD1, MTHFD1L, MTHFD2, MTMR14, MTMR3, MTMR6, MTREX, MVB12A, MVB12B, MVD, MYBBP1A, MYH10, MYH9, MYL12B, MYL6, NAA10, NAA15, NABP2, NADSYN1, NAMPT, NANP, NAP1L1, NAPA, NARS1, NASP, NAT10, NBN, NCAPD2, NCAPD3, NCAPG, NCAPH, NCAPH2, NCBP1, NCOR1, NDC1, NDC80, NDFIP1, NDRG3, NDUFAF4, NECAP2, NEDD1, NEK4, NEK7, NEK9, NF1, NFKB1, NFKB2, NGLY1, NHERF1, NHLRC2, NHP2, NIFK, NIPBL, NISCH, NIT2, NKAP, NKRF, NME1, NME2, NME7, NMT2, NNT, NOA1, NOB1, NOC4L, NOCT, NOL11, NOL6, NOM1, NONO, NOP2, NOP56, NOP58, NOP9, NOSIP, NPLOC4, NPM1, NPM3, NR2C2AP, NR3C1, NRBF2, NSMCE3, NSUN2, NSUN5, NT5C2, NT5DC1, NTMT1, NTPCR, NUBP1, NUBP2, NUCLEOLIN, NUDC, NUDCD1, NUDCD2, NUDT4, NUDT5, NUDT8, NUDT9, NUFIP2, NUMA1, NUMB, NUP107, NUP133, NUP153, NUP155, NUP160, NUP188, NUP205, NUP35, NUP50, NUP54, NUP58, NUP62, NUP88, NUP93, NUP98, NUTF2, NVL, NXF1, OBI1, OCIAD2, OGFR, OGT, OLA1, OPA1, ORC5, OSBP, OSBPL3, OSBPL9, OSTC, OTUD4, OTUD5, OTUD6B, OTULIN, PA2G4, PABPC1, PACSIN3, PAF1, PAFAH1B2, PAFAH1B3, PAICS, PAK3, PAK4, PALD1, PALLD, PALM2AKAP2, PAPSS1, PARD3, PARG, PARK7, PARP1, PBK, PBRM1, PCBP1, PCBP2, PCF11, PCK2, PCLAF, PCM1, PCNA, PCYT1A, PDCD11, PDCD2, PDCD2L, PDCD4, PDCD6IP, PDCL, PDE12, PDHX, PDIA3, PDIA4, PDIA6, PDK3, PDLIM1, PDLIM5, PDS5A, PDS5B, PDXP, PEBP1, PEF1, PEPD, PES1, PEX19, PEX3, PEX5, PEX6, PEX7, PFAS, PFKL, PFKP, PFN1, PGAM1, PGD, PGK1, PGLS, PGM2L1, PGP, PGRMC1, PGRMC2, PHAX, PHB1, PHC2, PHF3, PHF5A, PHF6, PHGDH, PHIP, PHRF1, PI4KA, PIK3R4, PIN1, PITRM1, PJA2, PKM, PKN1, PLAA, PLEC, PLEKHF1, PLIN3, PLK1, PLOD3, PML, PMPCA, PMPCB, PMVK, PNN, PNO1, PNP, PNPO, POGZ, POLA2, POLD1, POLDIP3, POLE, POLG, POLR1A, POLR1G, POLR1H, POLR2B, POLR2G, POLR2I, POLRMT, POP1, PPA1, PPA2, PPAT, PPHLN1, PPIA, PPIG, PPIL4, PPM1G, PPME1, PPP2CA, PPP2R1A, PPP2R1B, PPP2R5D, PPP3CB, PPP4R1, PPP4R2, PPP5C, PPP6C, PPP6R1, PPP6R3, PQBP1, PRDX1, PRDX3, PRDX4, PRDX5, PRDX6, PREB, PREP, PRIM1, PRIM2, PRKAA1, PRKAR1A, PRKAR2A, PRKCA, PRKCD, PRKCSH, PRKD2, PRKDC, PRKRA, PRMT5, PRP4K, PRPF18, PRPF19, PRPF40A, PRPF6, PRPF8, PRPS1, PRPSAP1, PRPSAP2, PRRC2B, PRRC2C, PSAT1, PSIP1, PSMA1, PSMA4, PSMA5, PSMA7, PSMB2, PSMB7, PSMC1, PSMC2, PSMC5, PSMD1, PSMD10, PSMD11, PSMD12, PSMD13, PSMD14, PSMD2, PSMD3, PSMD4, PSMD7, PSMD8, PSMD9, PSME1, PSME2, PSME3, PSME3IP1, PSMF1, PSMG1, PSMG2, PTBP1, PTBP3, PTCD3, PTDSS1, PTGES3, PTPN1, PTPN11, PTPN2, PUM1, PUM2, PURA, PURB, PUS7, PWP2, PYCR1, PYGB, QKI, QRSL1, QTRT2, R3HDM1, RAB11FIP5, RAB18, RAB2B, RAB35, RABEP1, RABGAP1, RABGGTA, RABGGTB, RACK1, RAD21, RAD50, RAN, RANBP1, RANBP2, RANBP3, RANBP9, RANGAP1, RAP1B, RAP1GDS1, RARS1, RASA2, RAVER2, RBBP4, RBBP7, RBM14, RBM15B, RBM17, RBM19, RBM22, RBM25, RBM27, RBM39, RBM4, RBM42, RBM5, RCC1, RCC2, RCOR3, RDH14, RECQL5, REEP5, RELA, REXO4, RFC1, RFC2, RFC3, RFC4, RHOG, RICTOR, RIF1, RIMOC1, RING1, RIOK2, RMND5A, RNF114, RNF181, RNF20, RNF213, RNF214, RNF25, RNF31, RNF40, RNF7, RNGTT, RNH1, RNMT, RNPEP, RO60, ROCK1, ROCK2, RPA2, RPA3, RPAIN, RPAP1, RPE, RPL10, RPL10A, RPL11, RPL12, RPL14, RPL17, RPL18, RPL18A, RPL21, RPL22, RPL23, RPL24, RPL27A, RPL28, RPL3, RPL30, RPL32, RPL34, RPL36, RPL36AL, RPL37, RPL4, RPL5, RPL7, RPL7A, RPL8, RPLP0, RPLP1, RPN1, RPRD1A, RPRD1B, RPRD2, RPS11, RPS12, RPS14, RPS15A, RPS16, RPS17, RPS2, RPS20, RPS21, RPS23, RPS25, RPS26, RPS27, RPS27A, RPS28, RPS29, RPS3, RPS3A, RPS4X, RPS5, RPS6, RPS6KA1, RPS6KA5, RPS6KB2, RPS8, RPSA, RPUSD2, RRBP1, RRM1, RRM2, RRP12, RRP1B, RRP8, RRP9, RRS1, RSBN1, RSBN1L, RSL1D1, RSRC2, RTCA, RTCB, RTN3, RTN4, RTRAF, RUFY1, RUVBL1, SAAL1, SAE1, SAFB, SAFB2, SAMM50, SAP30, SAR1A, SARS2, SART1, SART3, SATB1, SBF1, SCAF1, SCAF11, SCAF4, SCD5, SCFD1, SCML2, SCP2, SCRIB, SCRN1, SCYL1, SDE2, SDHA, SDHAF3, SEC13, SEC22A, SEC23B, SEC23IP, SEC24B, SEC31A, SEC61A1, SEC61B, SELENOO, SENP3, SEPHS1, SERBP1, SETD2, SETDB1, SF1, SF3A1, SF3A3, SF3B1, SF3B3, SF3B6, SFPQ, SFXN1, SGTA, SH3GL1, SHMT1, SHMT2, SHQ1, SHTN1, SIRAL1, SIRT1, SIRT5, SIRT6, SIVA1, SKA1, SKA3, SKP1, SLBP, SLC25A5, SLC25A6, SLC4A1AP, SLFN11, SLIRP, SLK, SMAD2, SMAP2, SMARCA4, SMARCA5, SMARCAD1, SMARCB1, SMARCC1, SMARCC2, SMARCD1, SMARCE1, SMC1A, SMC2, SMC4, SMCHD1, SMG1, SMN1, SMNDC1, SMPD4, SNAP23, SNAPIN, SND1, SNF8, SNRNP200, SNRNP70, SNRPB, SNRPC, SNRPD2, SNRPE, SNRPF, SNU13, SNW1, SNX1, SNX2, SNX6, SOAT1, SOD1, SON, SORD, SP1, SPAG5, SPAG9, SPCS2, SPTAN1, SPTBN1, SQSTM1, SREK1, SRI, SRP68, SRP9, SRPK1, SRPK2, SRPRA, SRPRB, SRRM1, SRRM2, SRRT, SRSF1, SRSF11, SRSF3, SRSF4, SRSF9, SSB, SSRP1, ST13, STAMBP, STARD7, STAT1, STAT3, STEEP1, STIM1, STIP1, STK10, STK24, STK26, STK38, STK39, STOML2, STRAP, STRBP, STRIP1, STRN4, STUB1, STX5, STX8, SUCLG1, SUCLG2, SUGP2, SUPT20H, SUPT5H, SUPT6H, SUPV3L1, SURF2, SURF4, SURF6, SUZ12, SVBP, SVIL, SYAP1, SYMPK, SYNCRIP, SYNE2, TAB1, TACC1, TACC3, TADA3, TAF12, TAF15, TAF2, TAF4, TAF6L, TAGLN2, TAPT1, TARBP1, TARDBP, TARS1, TASOR, TBC1D10B, TBC1D13, TBC1D15, TBC1D4, TBC1D9B, TBCA, TBCB, TBCD, TBCE, TBL2, TCERG1, TCOF1, TCP1, TDP2, TDRKH, TELO2, TFAP4, TFB2M, THOC1, THOC2, THOC6, THOP1, THUMPD3, TIA1, TIGAR, TIMELESS, TIPRL, TJAP1, TK1, TKT, TLE3, TLN1, TMA16, TMCO6, TMEM209, TMEM214, TMOD3, TMPO, TMX1, TNPO1, TNRC6B, TOE1, TOLLIP, TOMM40, TONSL, TOP2A, TOPBP1, TP53BP1, TPI1, TPM4, TPP2, TPR, TPT1, TPX2, TRA2A, TRA2B, TRABD, TRAF2, TRAFD1, TRAP1, TRAPPC1, TRAPPC12, TRAPPC8, TRIM25, TRIM28, TRIM33, TRIP11, TRIP13, TRIR, TRMT10C, TRMT112, TRMT1L, TRMT2A, TRMT6, TRUB1, TSC1, TSC2, TSEN15, TSLIG2, TSLIG3B, TSN, TSR1, TSR2, TSSC4, TTC1, TTC4, TTK, TTLL12, TUBA1B, TUBA1C, TUBB, TUBB1, TUBB2A, TUBB3, TUBB6, TUBG1, TUBGCP2, TUBGCP3, TWF2, TXLNA, TXLNG, TXN, TXN2, TXNDC12, TXNDC17, TXNRD1, TYMS, U2AF2, U2SURP, UBA2, UBA3, UBA52, UBA6, UBAP1, UBAP2, UBE2A, UBE2D3, UBE2E3, UBE2F, UBE2G2, UBE2I, UBE2L3, UBE2M, UBE2O, UBE2R2, UBE2S, UBE2V1, UBE3A, UBE4A, UBR1, UBR2, UBR4, UBR5, UBR7, UBXN4, UBXN6, UCHL5, UCKL1, UFC1, UGDH, UGP2, UHRF1, ULK1, UNC45A, UNC93B1, UPF1, UPF2, UPF3B, UQCRC1, UQCRC2, URI1, UROD, USO1, USP10, USP14, USP16, USP24, USP47, USP48, USP5, USP7, USP9X, UTP14A, UTP18, UTP3, VAPA, VARS1, VASP, VAT1, VCP, VDAC1, VDAC2, VDAC3, VIM, VIRMA, VPS11, VPS18, VPS26B, VPS35, VPS37A, VPS4A, VPS4B, VRK1, VRK3, VTA1, WAC, WAPL, WARS1, WBP2, WDCP, WDFY1, WDHD1, WDR1, WDR18, WDR26, WDR33, WDR43, WDR46, WDR48, WDR55, WDR73, WIPF1, WIPI2, WNK1, WRNIP1, WTAP, XAB2, XIAP, XPNPEP1, XPO1, XPO5, XPO6, XPO7, XPOT, XRCC1, XRCC5, XRN2, YARS1, YEATS4, YLPM1, YOD1, YTHDC2, YTHDF2, YWHAB, YWHAE, YWHAG, YWHAQ, YWHAZ, ZC3H11A, ZC3H14, ZC3H15, ZC3H4, ZC3HAV1, ZC3HAV1L, ZC3HC1, ZFR, ZFYVE16, ZGPAT, ZMYM2, ZMYM3, ZMYND8, ZNF292, ZNF318, ZNF326, ZNF428, ZNF48, ZNF512, ZNF638, ZNF740, ZNF830, ZNRD2, ZRANB2, ZW10, ZWINT, ZZEF1
Column: 42004_2024_1162_MOESM7_ESM.xlsx-Comparison_to_Castellon_et_al-Gene

Paper: PMC11006884 (part 3 of 3)
